Gene lists read by software from the paper's tables and supplementary files (Rummagene). Names were converted to human gene symbols, whatever the organism studied; row order is not kept.

Genes (30): APOE APP COL18A1 CXCL12 DNAJC3 DNASE2 ECRG4 GM2A HS6ST1 ITIH5 LRP11 LRRC4B LTBP3 MGAT5 MXRA5 MYOC NCAM1 NPTX2 NRXN2 NRXN3 PPM1L PTGDS PTN PTPRN SERPINE2 SEZ6 SLITRK2 SMOC1 SPARCL1 WIF1
Column: iovs-65-3-16.nxml-Table_3-Protein_Symbol

Genes (18): A1BG AMBP APOA4 C2 CD44 CP CRISP3 F12 F9 GALC HGFAC HP HPX IL1RAP KLKB1 MCAM P4HB SPINK1
Column: iovs-65-3-16.nxml-Table_4-Protein_Symbol

Paper: PMC10939138
